Source: Rummagene, which extracts columns of genes from supplementary tables. Genes are given as human symbols even where the study used another organism, and not in the table's order.

Genes (362): MMP13, PIGF, ICAM2, HGF, BCAN, TGM2, GNAS, LGALS9, PTPN6, PTN, NDP, SEMA7A, ANGPTL4, GDF5, MDK, FGF11, LAMA4, JAG1, NRG3, EDN1, PROS1, FAT4, NRXN2, CALR, RSPO3, POMC, CALM3, PSEN1, ACTR2, ANXA2, CEACAM1, FSTL1, CD47, LGI3, COL27A1, HSPA4, AGRN, FRS3, CTHRC1, RTN4, ADAMTS3, IL34, CADM3, SEMA3D, SLITRK2, NECTIN3, NFASC, CKLF, ADAM17, AFDN, LGI1, SST, ICAM5, IL15RA, LMAN1, IL18, ITGAV, ADAM10, HRAS, LILRB4, NLGN2, CCN2, HBEGF, VEGFB, SLITRK1, ARF1, SEMA3E, FNDC5, ANG, PTDSS1, JAG2, RELN, IGF1, LAMC3, INHA, CP, ANGPTL2, IGFBPL1, GAS6, GPC3, SPTAN1, TCN2, CXCL12, LY86, IGFBP4, INHBA, VEGFD, DLL1, EFEMP2, CGN, PDAP1, COL9A3, MRC1, TAC3, GSTP1, MFNG, NTN3, L1CAM, IL16, ECM1, TNFSF10, JAM2, FAM3C, NLGN1, BMP7, ADAM9, TGFA, COL3A1, YBX1, PSAP, CALM1, HSP90AA1, CNTN1, SEMA4F, AGT, APLN, BMP2, VCAM1, NUCB2, CD38, DKK3, EDN3, NXPH1, LTBP3, SEMA6B, NCAM1, NTN4, DBP, ARPC5, ENTPD1, SPTBN2, CCL8, KITLG, SDC2, HMGB1, FGF14, FABP5, NPTX1, BDNF, C1QA, SEMA6D, LGALS8, SFRP1, WNT5A, PDGFC, PF4, CD14, WNT3, NRG2, VEGFA, SPON1, EFNA1, IGSF11, EFEMP1, VEGFC, RARRES1, GRN, THBS4, LIN7C, CLCF1, WNT7A, FGF12, CSF1, RARRES2, COL12A1, SELPLG, TIMP2, BMP4, EFNA2, LAMB1, MMP2, SIRPA, FGFR3, SLIT1, RIMS2, CCN3, C4B, MIA, COL4A2, EFNB3, ADAM15, SEMA3C, LGI4, TNFSF13B, LIPH, COL11A1, NPY, FGF13, SEMA4A, INHBB, HAPLN1, VTN, BMP6, HEBP1, MFAP2, LGALS3BP, THBS3, TF, WNT7B, NID1, CSPG4, NTRK3, BGN, MIF, NODAL, ITGB2, SEMA4C, HSPA1A, SOCS2, TNFSF12, SERPINE2, APP, GPI, DSCAM, NLGN3, COL15A1, EDIL3, THY1, TGFB3, SLIT2, MFGE8, BMP1, SEMA4D, LPL, IRAK4, FN1, GNAI2, TIMP3, A2M, JAM3, CFH, TLN1, NECTIN1, C1QB, GDF11, SHANK1, SEMA5B, TNR, APOE, ADM, SLC6A8, DLL3, TFPI, DLK2, BSG, DRAXIN, COL4A5, TXLNA, CD200R1, CNTN3, PDGFB, TGFB1, PLAT, IGF2, ADAM23, ST6GAL1, PLAU, VCL, TCTN1, HSPG2, LRP1B, LAMB2, EFNB2, PAM, ETV5, CCN1, IL1RAPL1, DLL4, HSPA8, COL11A2, SLITRK5, COL6A2, SEMA4G, TGS1, VWF, LAMA5, RIMS1, EFNA3, SEMA5A, PENK, SERPING1, CALM2, NRXN1, DMP1, ANGPT2, ICAM1, LRIG2, GDF10, LRRC4B, PDGFA, CXCL16, CCL4, CD274, COL4A1, PDGFD, SNCA, ADGRB1, SEMA3G, MTMR4, FGF1, TNFSF13, PLTP, ARF6, COL1A2, LGALS3, SCUBE2, B2M, COL16A1, FARP2, BMP5, IL1A, CX3CL1, SEMA4B, APOD, RGMB, SLITRK3, EFNA5, CD22, NTN1, HSP90B1, SORBS1, ALCAM, OLFM2, NAMPT, COPA, PTGS2, LRPAP1, OMG, LRIG1, EFNB1, FSTL5, CXCL14, CNTN2, ANGPT1, CCL7, SEMA6A, VCAN, MEGF10, IGSF1, QDPR, NRG1, CD200, GSTM2, TGFB2, NCAN, TOR2A, TNXB, MAML2, LAMA2, RGMA, SPARC, ENHO, ADAM11, LTBP1, ADO, AGTRAP, FADD, SLIT3, LAMC1, TNC, FBLN1, S100A1
Column: 41467_2026_68885_MOESM9_ESM.csv--ligand_complex

Genes (390): CNTNAP1, SLC16A7, PLXNA1, TNFRSF14, SDC4, CD46, IL17RC, GREM2, CXCR4, SMO, TNFRSF1A, ITGA6, GRM7, RXRA, ADGRL4, CDON, KIT, CDH10, STX3, PTPRS, ADCY7, PDE1C, ADGRV1, FGFRL1, PLXNA3, LRP6, LRP10, ITGAV, GPR37, NRXN2, TIE1, ADCYAP1R1, CSF2RA, MS4A4A, ROBO1, STX1A, THBD, ATP1A3, EPHB1, IGDCC4, FZD8, ITGAM, HAVCR2, FZD9, CHL1, TEK, ACVR1, MCFD2, PLXNB1, S1PR4, FZD4, VLDLR, CDH2, ITGB4, GRIN2A, GFRA1, CELSR1, CHRM1, FZD6, SSTR2, VASN, FAS, CD300LF, GRM3, TRPC5, GRIN2D, CSPG4, NPY1R, CCBE1, RET, GRIN2B, IL33R, PLXNB3, CSF3R, PDGFRA, DIP2A, ROBO2, CD200R1, TLR6, S1PR3, DDR1, SIRPA, RAMP1, FLRT3, TNFRSF19, RACK1, PTPRG, ADGRG1, LIFR, BEX3, ADAM22, SLC17A7, KCND2, ENG, NOTCH1, PLXND1, NETO2, APP, ITGB5, BCAM, TSPAN12, ITGA4, EPHA4, CDH5, FLOT1, COLEC12, IGF1R, CD93, LRP1, ADORA1, ITGA9, THY1, MRC2, ANTXR1, ADAM23, ERAP1, TNFRSF21, PLAUR, IL36R, TNFRSF12A, EPHA8, DCC, ADGRA2, AMFR, FCGR2A, TNFRSF17, EPHA7, TRADD, TGFBR2, SDC1, NCAM2, S1PR5, GJB2, APLP1, ERBB4, LPAR4, F3, ACTR2, PLXNC1, ESR1, SMAP1, CDH7, STX4, PDE1B, GRIN2C, TSPAN14, NLGN3, SLC1A5, APLP2, FGFR1, ACKR3, NTRK2, PDGFRB, LRP8, RGMB, CRLF1, TFRC, TBXA2R, LRRN3, CD200, SMAD3, LEPR, FZD2, TGFBR3, FLT1, UNC5A, RAMP3, GPR19, NCSTN, TNFRSF25, SLC40A1, EPHB3, LPAR1, PTK7, LILRB1, RHBDF2, IL18BP, EPHB2, KCNJ4, DCBLD2, FZD1, CDH11, PTPRZ1, ACKR5, TSPAN5, TNFRSF1B, ITGB1, GRM1, CD72, RYR2, VANGL2, PLXNA4, ABCA1, PTPRD, FGFR2, NRP2, ENPEP, PLPP6, CCR5, ADORA3, TACR1, EPHA6, ALOX5, PECAM1, NOTCH3, LPP, TMEM67, SIGLEC5, GPC2, UNC5B, NPTXR, KREMEN1, ZNRF3, TLR9, RECK, P2RY12, LAIR1, DAG1, ESAM, SCARB1, OCLN, ACKR1, FZD7, EDNRB, NT5E, CNTN5, EGFR, SDC3, ADRB2, INSR, TYRO3, S1PR2, NEO1, TMED5, DYSF, LSR, LDLR, NRXN1, CD82, SCARF1, CALCRL, IL2RG, ADGRL1, TGFBR1, SORT1, PTPRJ, TLR1, CCRL2, TLR7, GPC1, RTN4RL1, SLC16A1, DDR2, PLSCR4, TRPC3, LY96, NRP1, CD9, LPAR2, ITGB8, NECTIN4, OPRL1, EPHB4, PTPRK, CNTN1, VSIR, ACVR2B, CD47, LAMP1, RNF43, NLGN2, PLXNA2, FLT4, ITGA3, ROBO4, NECTIN2, SDC2, PTH1R, CMKLR1, KDR, S1PR1, C1QBP, NUCLEOLIN, PLD2, OGFR, KCND1, DCHS1, CD22, ACVRL1, RTN4R, EPOR, SORL1, CNR2, CADM1, ITGA7, RYK, ITGA1, RIPK1, DSCAM, GRM5, ITGB2, PTPRB, IL1RAPL1, ADRB1, GPR84, P2RY6, LAG3, CD74, CSF1R, DPP4, TRAF2, KCNJ10, TNFRSF10A, PTPRA, GLRA2, NRCAM, ITGB3, CD80, ADCY8, CD81, ADORA2B, UNC5C, LRP4, GPR37L1, ADCY1, CELSR3, ERBB3, TLR4, RAMP2, PDE1A, HFE, PLD1, SSTR4, MAG, ACVR2A, ACVR1B, KCNQ3, CD180, ADORA2A, C5AR1, NLGN1, ADCY9, ITGA5, FGFR3, KCNQ5, TSPAN15, LRP5, EDNRA, EPHA2, NOTCH2, FZD3, BMPR1B, SSTR1, BMPR1A, LINGO1, MOG, JMJD6, PTPRF, BAMBI, F2R, EPHB6, IL6R, MCAM, PTPRU, IGF2R, PROCR, ADRA2A, PTPRC, CAV1, NECTIN1, CACNA1C, AXL, SCN8A, ERBB2, TSPAN17, MERTK, ATP5F1B, EPHA3, PLXNB2, BMPR2, TLR2, CD33, TREM2, EPHA5, LGR4, CD40, CNR1, MYLK, PVR, KCNQ1
Column: 41467_2026_68885_MOESM9_ESM.csv--receptor_complex

Paper: PMC12886940
